Paper: PMC11318068
Source: Rummagene, which extracts columns of genes from supplementary tables. Genes are given as human symbols even where the study used another organism, and not in the table's order.

Column: fcell-12-1400323.nxml-TABLE_1-Gene
Genes (16): ALCAM ALDH2 ATP12A BHMT CST3 EPN1 GSN H2AC21 IZUMO1 MDH2 NCKAP1 PCSK4 PDGFD PDIA4 TSSK2 ZDHHC20

Column: fcell-12-1400323.nxml-TABLE_2-Gene
Genes (14): AOX1 CAPN1 CD151 CD81 CSE1L FSCN1 MUC15 PPT1 PRPS2 RAD50 RHOB SNF8 TSPAN8 TXNRD3
